Paper: PMC12794323
Gene lists read by software from the paper's tables and supplementary files (Rummagene). Names were converted to human gene symbols, whatever the organism studied; row order is not kept.

Column: cs-139-24-CS20256616.nxml--Gene
Genes (7): CXCL2, MRC1, CD86, IL6, NOS2, CD163, CXCL1
